Paper: PMC9246336
Source: Rummagene, which extracts columns of genes from supplementary tables. Genes are given as human symbols even where the study used another organism, and not in the table's order.

Column: NIHMS1816584-supplement-2.xlsx-FERM_Interacting_Proteins-GeneID
Caption: eRNA pulldown that also overlapped with the proteins identified in the FERM element pulldown (**Table S1**)
Genes (86): AGR2 AP1M2 ARHGAP36 BCAS2 BCLAF1 BMS1 BYSL CAPZB CDK1 CDSN CHMP4B CMAS COPE DDX39A DHX15 DNAJA3 DPF2 DPM1 DYNLL1 EBNA1BP2 ENY2 ERAL1 GEMIN6 GEMIN7 GTPBP6 H2AC20 H2AZ2 HNRNPC HNRNPD HNRNPF HNRNPH1 HNRNPH2 ILF2 INO80E KRR1 LRRFIP2 MARK4 MTMR3 MYBBP1A NCBP2 NDUFA10 NIFK NMD3 NPM1 NSA2 PCBP1 PCBP2 PHF5A PHF6 POP4 POP7 PRPF38B RACK1 RAP2C RBBP7 RBM17 RBM4B RCL1 RFC2 RFC5 RO60 RUVBL2 S100A8 SCD SF3B5 SLC25A10 SLC25A11 SLC25A3 SLC25A6 SMARCB1 SNRPA1 SNRPB SPOUT1 SRP9 SRRM2 SRSF6 SURF6 SYF2 SYNCRIP THRAP3 TUBB TUFM UNC45A UPF1 YY1 ZC3HAV1
